Paper: PMC8940233
Gene lists read by software from the paper's tables and supplementary files (Rummagene). Names were converted to human gene symbols, whatever the organism studied; row order is not kept.

Column: Table2.XLSX-Sheet1-Supplemental_Table_2_Rare_variants_with_allele_frequencies_0_005_and_their_in_silico_prediction_values_reference_genome_hg19
Caption: Click here for additional data file
Genes (9): ARVCF, C16orf54, C22orf39, ESF1, GNB1L, KLHL22, MCTP2, MVP, TRMT2A

Column: Table1.XLSX-Sheet1-Supplemental_Table_1_List_of_the_117_genes_involved_in_previously_identified_rare_CNVs
Caption: Click here for additional data file
Genes (101): ACE, ACP6, AIFM3, ALDOA, ARVCF, ASPHD1, ATR, BAZ2B, BCL9, BRAF, C16orf54, C22orf39, CCDC85A, CDC45, CDIPT, CFAP100, CHD1L, CLDN5, CLTCL1, COMT, CRKL, DGCR2, DGCR6, DGCR6L, DGCR8, DHRS12, DOC2A, DPP6, EFEMP1, ESF1, ESS2, FIMP1, FLRT3, FMO5, GGTLC3, GJA5, GNB1L, GP1BB, GSC2, HIRA, HIRIP3, INO80E, ISM1, KCTD13, KIF22, KLF15, KLHL22, LZTR1, MACROD2, MAMLD1, MAZ, MBD5, MCTP2, MED15, MRPL40, MVP, NDE1, NDUFAF5, PAGR1, PCM1, PI4KA, PLS1, PPP4C, PRKAB2, PRODH, PRRT2, QPRT, RANBP1, RIMBP3, RTL10, RTN4R, SCARF2, SEL1L2, SEPTIN5, SERPIND1, SEZ6L2, SLC25A1, SLC7A4, SNAP29, SNX29, SORBS1, SORCS1, SPN, TANGO2, TAOK2, TASP1, TBX1, TBX6, THAP7, TLCD3B, TMEM219, TRMT2A, TSSK2, TXNRD2, UFD1, VPS13D, XRN1, ZDHHC8, ZG16, ZNF74, ZXDC
